Paper: PMC11613471
Gene lists read by software from the paper's tables and supplementary files (Rummagene). Names were converted to human gene symbols, whatever the organism studied; row order is not kept.

Column: 12864_2024_Article_11068.nxml-Table_1-Gene
Genes (8): ARL17B, GPR160, KLF2, PIP4K2A, PLEC, RPS18, TCN1, XBP1

Column: 12864_2024_11068_MOESM1_ESM.xlsx-Table_S3-Tab_S3_Expression_fold_changes_of_CD8_and_epithelial_cells_treated_with_BDPE
Genes (413): ABCC1, ABHD2, ABL1, ACOT9, ACSL3, ADARB1, ADIPOR2, ADNP, ADNP2, AEBP2, AFF1, AFF4, AGPAT5, AGPS, AHCTF1, ALDOC, AMMECR1, ANKFY1, ANKRD11, ANKRD13C, ANKRD27, ANKRD28, ANKS1A, AP1G1, APEX2, APTX, AQR, ARFGEF1, ARFGEF2, ARHGAP12, ARHGAP17, ARHGAP21, ARHGEF18, ARHGEF7, ARID1A, ARID2, ARIH1, ARMC8, ASCC3, ASH1L, ASXL2, ATAD2B, ATF1, ATF2, ATF3, ATG5, ATP13A3, ATP2A2, ATP2B1, ATR, ATXN1, ATXN1L, AUTS2, AXIN1, B4GALT1, B4GALT5, BANP, BARD1, BCL2L1, BICD2, BMAL1, BMP2K, BRD1, BTAF1, BTBD7, CAMSAP1, CASD1, CBLB, CCDC12, CCDC6, CD59, CDK6, CDK8, CDKN1A, CDKN1C, CENPF, CEP170, CHD7, CHD9, CHML, CHSY1, CKAP5, CLASP2, CLPX, CREBBP, CRK, CRTC3, CSE1L, CSNK1G1, CTCF, CTDSP2, CUL1, CUL3, CUL5, CXXC5, DCUN1D1, DDX10, DENND4C, DGCR2, DHX33, DICER1, DIP2B, DLG1, DNAJC5, DYNC1LI1, DYRK1A, E2F3, EARS2, EHBP1, EHMT1, ELF4, ELMO2, EMG1, ESCO1, EXOC6, EXOSC3, EXT1, FAM43A, FASTKD1, FBXO11, FBXO21, FBXO30, FBXW11, FNDC3A, FNDC3B, FOXK2, FRYL, GADD45B, GALNT2, GAPVD1, GATAD2A, GCLC, GCLM, GFPT1, GNA11, GNA12, GNAQ, GOLPH3, GRK5, GSK3B, GTF2E1, GTF2H1, GTF3C1, GTF3C2, HEATR1, HEATR5A, HEATR5B, HEXIM1, HINT3, HIRA, HIVEP1, HMGCR, HMGCS1, HMOX1, ID2, IFT54, IGF1R, INPP5A, INTS2, INTS9, ITCH, ITPR1, IWS1, JMJD1C, KCTD10, KCTD20, KEAP1, KLF13, KLHL12, KLHL2, LARP4, LARS2, LATS2, LDLR, LMNB1, LPGAT1, LRRC8D, LYN, MAML2, MAP2K3, MAP2K4, MAP3K5, MAP4K3, MAPK6, MARCKSL1, MARK3, MBNL2, MBP, MDN1, MED13, MED13L, MED14, MED27, MED6, MEF2A, MEGF9, MFHAS1, MFN1, MGA, MICAL2, MLLT10, MPP7, MTF2, MTHFD1L, MTMR12, MTMR3, NCK1, NCOA1, NCOA3, NCOA5, NCOA6, NDE1, NF1, NFIC, NFX1, NIF3L1, NOL11, NOL9, NPC1, NRF1, NUP153, NUP35, NUP98, OGT, OSBPL3, OTUD4, OXSR1, PACSIN2, PAN3, PDE4D, PDE8A, PDPK1, PDS5B, PDXK, PEX14, PFKFB3, PHF20, PHTF2, PICALM, PIK3C2B, PIK3CB, PKN2, PKP4, PLCL2, PLEKHA5, PMAIP1, PMM2, PNPT1, POLR1B, POLR3B, POLR3E, PPFIA1, PPM1B, PPP2R2D, PPP3CA, PPP4R1, PPTC7, PRDM15, PREP, PRKAG2, PSEN1, PSMD5, PTCH1, PTPN11, PTPRJ, PUM1, PUM2, QSER1, RAB28, RAD18, RAF1, RAI1, RALGPS2, RAPGEF2, RAPGEF6, RASA1, RBM14, RBM27, RBMS1, RCAN1, RCOR1, RELL1, REV3L, RHOQ, RICTOR, RNF111, RNF13, RNF38, RNF4, RNGTT, ROCK2, RPS6KC1, RRAS2, RREB1, RUNX2, RXRA, RYK, SASS6, SBF2, SEC16A, SEC23IP, SEC24A, SEC24B, SENP2, SERTAD1, SETD1B, SFMBT2, SGMS1, SHPRH, SIN3A, SKI, SLC25A12, SLC30A6, SLC30A7, SLC35F5, SLC6A6, SLC7A1, SLC7A5, SLCO3A1, SLMAP, SMAD3, SMARCAD1, SMURF1, SMURF2, SNX13, SNX9, SOCS5, SP3, SPEN, SPIN1, SPTLC2, SRBD1, SSBP2, STAG1, STAM, STAMBPL1, STAU1, STRN3, SVIL, SWAP70, SYNJ2, TAF4, TANC2, TAOK1, TBC1D14, TBC1D25, TBK1, TBL1XR1, TCF7L2, TEX2, TGFBR2, TGFBR3, TLK2, TMEM131, TMEM65, TMEM68, TNFRSF10A, TNFRSF10D, TNFRSF1A, TNKS2, TOB1, TP53BP2, TPM4, TRAF3, TRAM2, TRIM24, TRIM37, TRRAP, TSLIG3A, TUBB2A, TUBGCP3, TXNRD1, TYW1, UBE2G1, UBE2H, UBE2W, UBR1, UBR2, UBTD2, UIMC1, USP10, USP24, USP32, UVRAG, VEZT, VKORC1L1, VPS13A, VPS54, WDR20, WDR37, WDR4, WDR7, WDR70, YTHDF2, YTHDF3, ZBTB2, ZBTB4, ZCCHC14, ZCCHC7, ZDHHC7, ZFX, ZFYVE16, ZHX2, ZMIZ1, ZMYND19, ZMYND8, ZNF407, ZNF586, ZNF644, ZSWIM6, ZWILCH, ZYG11B, ZZZ3

Column: 12864_2024_11068_MOESM1_ESM.xlsx-Table_S7-Tab_S7_Significant_eQTL_q_0_05
Genes (556): AASDH, ABHD11, ACBD3, ACCS, ACTA2, ACTG1, ACYP2, ADCY7, ADGRE1, AFDN, AHI1, AIF1, AKAP10, ALDH9A1, ALOX5AP, ANK3, ANKRA2, ANTXR2, ANXA11, ANXA2R, ANXA5, AOAH, APOLD1, ARF3, ARID5B, ARL17B, ARL4C, ARL5A, ATP5F1A, ATP6V1G1, ATP9A, AZIN1, B4GALT1, B4GALT5, BAZ2B, BCAS4, BCR, BET1L, BORCS7, BRD7, BTG1, BTN3A1, BTN3A2, BUB3, C1orf21, CALR, CARD19, CARD8, CARS1, CAST, CBLB, CBR3, CCDC141, CCDC163, CCDC50, CCDC7, CCL3L3, CCL4, CCL4L2, CCNT2, CCR2, CCSER2, CCT3, CCT8, CCZ1, CCZ1B, CD101, CD28, CD300A, CD44, CD48, CD52, CD84, CD8B, CDC16, CDK10, CDK5R1, CEACAM21, CELA1, CEMIP2, CENPK, CENPX, CFLAR, CHCHD2, CHCHD5, CHI3L2, CHMP4A, CHPT1, CHURC1, CIB1, CLEC2D, CLIP3, CMTM7, CMTM8, CNOT6, COG5, COL18A1, COL5A3, COLGALT2, COMMD9, COX7A2L, CPA5, CPNE1, CPSF1, CRYZ, CSTB, CTSW, CYLD, CYP4V2, CYTH4, CYTIP, DAGLB, DAP3, DCTN5, DCXR, DDX11, DDX59, DIP2A, DIXDC1, DKK3, DNAAF11, DNAJC10, DNAJC15, DNPH1, DOCK8, DPF2, DPP4, DUSP4, DYNC2I1, EEA1, EIF2A, EIF3G, ELF1, ELP5, EPHX2, EPSTI1, ERAP1, ERAP2, ERICH1, ERN1, ERP29, ESYT2, EZR, FADS1, FADS2, FAM107B, FAM117B, FAM153A, FAM3C, FBLN5, FCGBP, FCRL3, FDFT1, FECH, FGFBP2, FGL2, FHL3, FMN1, FOXO3B, FRS2, GALNT2, GAPDH, GATM, GBP5, GCC2, GDI2, GIGYF2, GIMAP1, GIMAP2, GIMAP4, GLIPR1L2, GLO1, GNL3, GNLY, GNPTAB, GPAA1, GPN1, GPR160, GRAMD1A, GRHPR, GSTM3, GSTM4, GSTP1, GTF2H2, GTPBP10, GYPC, H2BC9, H4C3, HAGH, HCLS1, HDGFL3, HEATR3, HEATR6, HEBP2, HELLS, HIGD2A, HLA-A, HLA-B, HLA-C, HLA-DOB, HLA-DPA1, HLA-DPB1, HLA-DQA1, HLA-DQA2, HLA-DQB1, HLA-DRB1, HLA-DRB5, HLA-E, HMBOX1, HMGN3, HOXB2, HSPA1B, ICAM2, ID2, IFITM2, IFITM3, IFNAR2, IGFLR1, IGHMBP2, IKZF1, IKZF3, IL6R, IL7R, IQSEC3, IRF1, ISCA1, ITGA1, ITGA4, ITGB3BP, ITGB7, JAML, KANSL1, KCNN4, KCTD2, KGD4, KIAA0040, KIAA0930, KIF16B, KIF2A, KLF2, KLF5, KLHDC10, KLHL24, KLHL27, KLRB1, KLRC2, KNOP1, KRI1, KRT1, KRT72, KRT73, KRTCAP3, LAMTOR4, LAX1, LBH, LCLAT1, LDLRAP1, LIAT1, LPIN1, LRRC61, LTBP3, LYRM4, LYRM9, MAN1A2, MAP4K4, MARCHF3, MCM3AP, MCRIP1, MDGA1, MGAT4A, MKNK2, MORN3, MPHOSPH6, MPZL2, MRPL21, MT1F, MT2A, MTERF4, MTFMT, MTSS1, MTUS1, MXI1, MXRA7, MYDGF, MYO15B, MYOM2, MZT2A, NAP1L1, NAPRT, NARF, NBPF8, NCAPG2, NCF2, NCKAP1L, NDUFA12, NDUFA6, NDUFB1, NDUFB3, NDUFS5, NDUFS8, NEK1, NINJ1, NIPSNAP3A, NLRP2, NMI, NMRK1, NMT2, NOP53, NPC2, NPIPB4, NSA2, NSG1, NT5C3A, NT5C3B, NTPCR, NUCB2, NUDT2, NUP43, ORAI1, ORC4, ORMDL3, OSBPL3, OSGEP, PAK1, PASK, PCM1, PDHB, PEX6, PGAP6, PGGHG, PHF11, PIEZO1, PIGC, PIGO, PIK3IP1, PILRB, PIP4K2A, PKIA, PLAG1, PLCH2, PLEC, PLEK, PLIN2, PNPLA7, POFUT4, POLR1D, POLR1H, POLR2J, POLR2L, PPA1, PPAT, PPDPF, PPFIA1, PPFIBP2, PPIA, PPM1M, PPP1R12B, PRDX6, PRKCB, PRMT2, PRPF4, PRPF6, PRR13, PSMD2, PTMA, PTOV1, PTPRC, PUS10, PWP2, RAB11FIP5, RAC2, RACK1, RALBP1, RALGPS2, RAPGEF2, RASGRF2, RBIS, RBL2, RBMS2, RCSD1, RECQL, RERE, RETREG1, RFLNB, RIMKLB, RIPOR2, RNASET2, RNF166, ROBO3, RPAIN, RPL10A, RPL11, RPL12, RPL13, RPL14, RPL22L1, RPL27A, RPL28, RPL36, RPL36AL, RPL37A, RPL8, RPL9, RPLP0, RPLP2, RPS11, RPS14, RPS16, RPS18, RPS19, RPS2, RPS20, RPS23, RPS24, RPS26, RPS28, RPS3A, RPS5, RPS6, RPS8, RPS9, RRP7A, RSL1D1, RTKN2, RUSC1, S100B, SAMD12, SAMD3, SARAF, SCAPER, SCD5, SCRN2, SEMA4D, SEPTIN2, SERPINB6, SERPINB9, SERPINE2, SERPINF1, SESN3, SGCD, SGF29, SH2D3C, SH3BGRL2, SH3YL1, SHARPIN, SIRAL2, SLC12A7, SLC18B1, SLC22A23, SLC25A29, SLC25A37, SLC35E2B, SLC38A12, SLC38A2, SLC67A1, SLC7A8, SLFN5, SMAD5, SMDT1, SMPD4, SNRPD2, SPATC1L, SPINK2, SPIRE2, SPON1, SRGAP2C, SRGN, SRP14, SSR1, STIM2, STX2, STYXL1, SUPT3H, SVBP, SYNE1, SYNM, SYNRG, SYTL2, SYTL3, TAF8, TAGLN, TAGLN2, TBC1D10B, TBCA, TBCD, TC2N, TDRD3, TESPA1, TFPT, TGFB1, TGOLN2, THAP12, THEM4, THEMIS2, TIMM10, TM7SF3, TMBIM6, TMED9, TMEM101, TMEM106B, TMEM109, TMEM147, TMEM156, TMEM18, TMEM204, TMEM216, TMEM245, TMEM250, TMEM267, TMEM45B, TMEM71, TMT1A, TNFRSF9, TNFSF13B, TOMM7, TP53I11, TRAPPC4, TRIM39, TRMT112, TSEN54, TSGA10, TSHZ2, TUBA1B, TUBB, TUFM, UBA52, UBASH3A, UCHL3, UCP2, UFC1, UFD1, UFL1, UGDH, USP32, USP44, USP53, VCL, WARS1, WASHC1, XBP1, XCL1, XCL2, XRRA1, YBEY, ZFAND2A, ZFP90, ZNF100, ZNF266, ZNF429, ZNF496, ZNF575, ZNF584, ZNF714, ZNF738, ZNF880, ZSWIM7

Column: 12864_2024_11068_MOESM1_ESM.xlsx-Table_S7-Unnamed_1
Genes (559): AASDH, ABHD11, ACBD3, ACCS, ACTA2, ACTG1, ACYP2, ADCY7, ADGRE1, AFDN, AHI1, AIF1, AKAP10, ALDH9A1, ALOX5AP, ANK3, ANKRA2, ANTXR2, ANXA11, ANXA2R, ANXA5, AOAH, APOLD1, ARF3, ARID5B, ARL17B, ARL4C, ARL5A, ATP5F1A, ATP6V1G1, ATP9A, AZIN1, B4GALT1, B4GALT5, BAZ2B, BCAS4, BCR, BET1L, BORCS7, BRD7, BTG1, BTN3A1, BTN3A2, BUB3, C1orf21, CALR, CARD19, CARD8, CARS1, CAST, CBLB, CBR3, CCDC141, CCDC163, CCDC50, CCDC7, CCL3L1, CCL3L3, CCL4, CCL4L2, CCNT2, CCR2, CCSER2, CCT3, CCT8, CCZ1, CCZ1B, CD101, CD28, CD300A, CD44, CD48, CD52, CD84, CD8B, CDC16, CDK10, CDK5R1, CEACAM21, CELA1, CEMIP2, CENPK, CENPX, CFLAR, CHCHD2, CHCHD5, CHI3L2, CHMP4A, CHPT1, CHURC1, CIB1, CLEC2D, CLIP3, CMTM7, CMTM8, CNOT6, COG5, COL18A1, COL5A3, COLGALT2, COMMD9, COX7A2L, CPA5, CPNE1, CPSF1, CRYZ, CSTB, CTSW, CYLD, CYP4V2, CYTH4, CYTIP, DAGLB, DAP3, DCTN5, DCXR, DDX11, DDX59, DIP2A, DIXDC1, DKK3, DNAAF11, DNAJC10, DNAJC15, DNPH1, DOCK8, DPF2, DPP4, DUSP4, DYNC2I1, EEA1, EIF2A, EIF3G, ELF1, ELP5, EPHX2, EPSTI1, ERAP1, ERAP2, ERICH1, ERN1, ERP29, ESYT2, EZR, FADS1, FADS2, FAM107B, FAM117B, FAM153A, FAM3C, FBLN5, FCGBP, FCRL3, FDFT1, FECH, FGFBP2, FGL2, FHL3, FMN1, FOXO3B, FRS2, GALNT2, GAPDH, GATM, GBP5, GCC2, GDI2, GIGYF2, GIMAP1, GIMAP2, GIMAP4, GLIPR1L2, GLO1, GNL3, GNLY, GNPTAB, GPAA1, GPN1, GPR160, GRAMD1A, GRHPR, GSTM3, GSTM4, GSTP1, GTF2H2, GTPBP10, GYPC, H2BC9, H4C3, HAGH, HCLS1, HDGFL3, HEATR3, HEATR6, HEBP2, HELLS, HFE, HIGD2A, HLA-A, HLA-B, HLA-C, HLA-DOB, HLA-DPA1, HLA-DPB1, HLA-DQA1, HLA-DQA2, HLA-DQB1, HLA-DRB1, HLA-DRB5, HLA-E, HMBOX1, HMGN3, HOXB2, HSPA1B, ICAM2, ID2, IFITM2, IFITM3, IFNAR2, IGFLR1, IGHMBP2, IKZF1, IKZF3, IL6R, IL7R, IQSEC3, IRF1, ISCA1, ITGA1, ITGA4, ITGB3BP, ITGB7, JAML, KANSL1, KCNN4, KCTD2, KGD4, KIAA0040, KIAA0930, KIF16B, KIF2A, KLF2, KLF5, KLHDC10, KLHL24, KLHL27, KLRB1, KLRC2, KNOP1, KRI1, KRT1, KRT72, KRT73, KRTCAP3, LAMTOR4, LAX1, LBH, LCLAT1, LDLRAP1, LIAT1, LPIN1, LRRC61, LTBP3, LYRM4, LYRM9, MAN1A2, MAP4K4, MARCHF3, MCM3AP, MCRIP1, MDGA1, MGAT4A, MKNK2, MORN3, MPHOSPH6, MPZL2, MRPL21, MT1F, MT2A, MTERF4, MTFMT, MTSS1, MTUS1, MXI1, MXRA7, MYDGF, MYO15B, MYOM2, MZT2A, NAP1L1, NAPRT, NARF, NBPF8, NCAPG2, NCF2, NCKAP1L, NCOR2, NDUFA12, NDUFA6, NDUFB1, NDUFB3, NDUFS5, NDUFS8, NEK1, NINJ1, NIPSNAP3A, NLRP2, NMI, NMRK1, NMT2, NOP53, NPC2, NPIPB4, NSA2, NSG1, NT5C3A, NT5C3B, NTPCR, NUCB2, NUDT2, NUP43, ORAI1, ORC4, ORMDL3, OSBPL3, OSGEP, PAK1, PASK, PCM1, PDHB, PEX6, PGAP6, PGGHG, PHF11, PIEZO1, PIGC, PIGO, PIK3IP1, PILRB, PIP4K2A, PKIA, PLAG1, PLCH2, PLEC, PLEK, PLIN2, PNPLA7, POFUT4, POLR1D, POLR1H, POLR2J, POLR2L, PPA1, PPAT, PPDPF, PPFIA1, PPFIBP2, PPIA, PPM1M, PPP1R12B, PRDX6, PRKCB, PRMT2, PRPF4, PRPF6, PRR13, PSMD2, PTMA, PTOV1, PTPRC, PUS10, PWP2, RAB11FIP5, RAC2, RACK1, RALBP1, RALGPS2, RAPGEF2, RASGRF2, RBIS, RBL2, RBMS2, RCSD1, RECQL, RERE, RETREG1, RFLNB, RIMKLB, RIPOR2, RNASET2, RNF166, ROBO3, RPAIN, RPL10A, RPL11, RPL12, RPL13, RPL14, RPL22L1, RPL27A, RPL28, RPL36, RPL36AL, RPL37A, RPL8, RPL9, RPLP0, RPLP2, RPS11, RPS14, RPS16, RPS18, RPS19, RPS2, RPS20, RPS23, RPS24, RPS26, RPS28, RPS3A, RPS5, RPS6, RPS8, RPS9, RRP7A, RSL1D1, RTKN2, RUSC1, S100B, SAMD12, SAMD3, SARAF, SCAPER, SCD5, SCRN2, SEMA4D, SEPTIN2, SERPINB6, SERPINB9, SERPINE2, SERPINF1, SESN3, SGCD, SGF29, SH2D3C, SH3BGRL2, SH3YL1, SHARPIN, SIRAL2, SLC12A7, SLC18B1, SLC22A23, SLC25A29, SLC25A37, SLC35E2B, SLC38A12, SLC38A2, SLC67A1, SLC7A8, SLFN5, SMAD5, SMDT1, SMPD4, SNRPD2, SPATC1L, SPINK2, SPIRE2, SPON1, SRGAP2C, SRGN, SRP14, SSR1, STIM2, STX2, STYXL1, SUPT3H, SVBP, SYNE1, SYNM, SYNRG, SYTL2, SYTL3, TAF8, TAGLN, TAGLN2, TBC1D10B, TBCA, TBCD, TC2N, TDRD3, TESPA1, TFPT, TGFB1, TGOLN2, THAP12, THEM4, THEMIS2, TIMM10, TM7SF3, TMBIM6, TMED9, TMEM101, TMEM106B, TMEM109, TMEM147, TMEM156, TMEM18, TMEM204, TMEM216, TMEM245, TMEM250, TMEM267, TMEM45B, TMEM71, TMT1A, TNFRSF9, TNFSF13B, TOMM7, TP53I11, TRAPPC4, TRIM39, TRMT112, TSEN54, TSGA10, TSHZ2, TUBA1B, TUBB, TUFM, UBA52, UBASH3A, UCHL3, UCP2, UFC1, UFD1, UFL1, UGDH, USP32, USP44, USP53, VCL, WARS1, WASHC1, XBP1, XCL1, XCL2, XRRA1, YBEY, ZFAND2A, ZFP90, ZNF100, ZNF266, ZNF429, ZNF496, ZNF575, ZNF584, ZNF714, ZNF738, ZNF880, ZSWIM7

Column: 12864_2024_11068_MOESM1_ESM.xlsx-Table_S8-Tab_S8_Significant_e2QTL_p_bonferroni_0_05; 12864_2024_11068_MOESM1_ESM.xlsx-Table_S8-Unnamed_1
Genes (41): ARID5B, ARL17B, ARL4C, ARL5A, CARS1, CCZ1B, CNOT6, CYTH4, DPF2, GPN1, GPR160, HLA-A, HLA-B, KCTD2, KLF2, MARCHF3, MDGA1, NCF2, NIPSNAP3A, PIGO, PIP4K2A, PPFIBP2, PRPF4, PSMD2, RAB11FIP5, RALGPS2, RBL2, RECQL, RPS18, RPS5, SH3YL1, SLC12A7, SLC25A37, SMPD4, TDRD3, TMED9, TNFRSF9, UFC1, UFD1, UGDH, XRRA1

Column: 12864_2024_11068_MOESM1_ESM.xlsx-Table_S9-Tab_S9_eQTL_with_opposite_effect_sizes_beta_in_untreated_CD8_T_cells_beta_ctrl_and_GTEx_whole_blood_beta_gtex
Genes (35): ALOX5AP, ATG16L1, ATP5F1A, CCNT2, CCT5, CD52, CLN3, COL18A1, DDX6, DYNC2I1, EIF2A, FXYD5, GIMAP4, GRAMD1A, IGFLR1, INTS10, KIAA0930, LBH, NDUFAF8, NDUFB1, NPAT, PAN3, PLXDC1, PRR13, RETREG1, RPL27A, RPL9, RPLP2, SARAF, SH2D3C, SMPD4, SSR1, TLR6, TMEM106B, YBEY

Column: 12864_2024_11068_MOESM1_ESM.xlsx-Table_S12-Tab_S12_Trait_association_of_e2QTL_Effect_alleles_are_highlighted_in_bold; 12864_2024_11068_MOESM1_ESM.xlsx-Table_S12-Unnamed_1
Genes (5): ARL17B, GPR160, KLF2, PIP4K2A, RPS18
